Paper: PMC11847686
Gene lists read by software from the paper's tables and supplementary files (Rummagene). Names were converted to human gene symbols, whatever the organism studied; row order is not kept.

Column: DataSheet1.docx-2-Genes
Genes (9): VEGFA, OSMR, ITGA5, ICAM1, IGF1R, AREG, RUNX1, FN1, EGFR

Column: DataSheet1.docx-3-Genes
Genes (10): TFEB, ITGB8, PTK2, STMN1, GAB2, IGFBP3, PEBP1, MET, PPP1CC, FGFR1
